Gene lists read by software from the paper's tables and supplementary files (Rummagene). Names were converted to human gene symbols, whatever the organism studied; row order is not kept.

Genes (6): KCNJ1, CLCNKB, BSND, UMOD, CASR, SLC12A1
Column: ijnrd-11-081.nxml--Genetic_locus
Caption: and the integrity of TJs are the prerequisite to prevent electrolytes imbalance (Figure 1, **Table 1**)  Main channels, transporters, and other proteins relevant in salt absorption along the TALSLC12A1KCNJ1CLCNKBBSNDCASRUMOD

Paper: PMC5818843
